Gene lists read by software from the paper's tables and supplementary files (Rummagene). Names were converted to human gene symbols, whatever the organism studied; row order is not kept.

Genes (32): SRCIN1, ALDH3B2, TNK1, RCCD1, GALNT11, PRDM2, TADA1, NANP, TENT2, ZNF69, BHLHE41, C8orf82, TSC22D2, CPNE7, GPS1, RBM19, CTCFL, BRPF1, GXYLT1, SIX4, PTRH2, ZNF705G, POLE, FRMD3, NOC4L, BCDIN3D, MYBPC3, PRKRIP1, CHRNA9, TBC1D8B, ZBTB5, BLOC1S5
Column: 41392_2023_1511_MOESM2_ESM.xlsx-E6b_Regulatory_unit_top_genes-Unnamed_1936
Caption: to various clusters using well-established sets of marker genes (Fig. 3c and Supplementary Data **1**)  Supplementary Data 1

Genes (36): SPIRE1, TAGAP, FAM78A, ZNF528, SERHL2, CHIT1, ELAVL3, SMAD7, PPAN, MICAL1, ZNF445, APBA2, MMP2, C1QA, CPNE9, SH2D4B, PDCD11, GMIP, CCL3, ATP2C2, FOLR2, PENK, NFE2, SYDE1, ZNF142, PARP15, C16orf54, SECTM1, ARL10, ANO7, H1-4, GAB3, EFCC1, KAT8, GLI1, PES1
Column: 41392_2023_1511_MOESM2_ESM.xlsx-E6b_Regulatory_unit_top_genes-Unnamed_1937
Caption: to various clusters using well-established sets of marker genes (Fig. 3c and Supplementary Data **1**)  Supplementary Data 1

Genes (37): NBPF11, MAT2B, HMGXB3, HDAC4, MT1G, ZBTB26, SLC26A4, KLHDC7B, ZBED8L, LETM2, PGGT1B, HLA-DPB1, ZNF214, HLA-DQB2, SSC5D, LDLR, P2RY12, GPR34, ATXN7L1, PSEN1, FAM193A, CLCN4, CTU1, DCHS1, ZNF251, YARS1, FDX2, CCDC122, RASEF, DGKZ, HTR1F, ZNF618, COPZ2, ALKBH1, ZNF763, LEMD1, IKZF4
Column: 41392_2023_1511_MOESM2_ESM.xlsx-E6b_Regulatory_unit_top_genes-Unnamed_1938
Caption: to various clusters using well-established sets of marker genes (Fig. 3c and Supplementary Data **1**)  Supplementary Data 1

Genes (42): CCK, B4GALT7, ZNF526, ABCC10, CBLL1, R3HCC1, NRL, SNX29, MTAP, PLD6, RNF148, CRTC2, ECD, ZNF791, SCARB1, HDHD5, CHCHD7, ZNF32, CPXM2, FOXRED1, KRABD3, FAM107A, IKBIP, ZNF683, ZNF662, CAMKK1, EPPK1, TSR2, TCAIM, PCBD1, LARP4, CLP1, RNF135, KLHL3, FZD6, ENOX2, CIRBP, KCTD14, FAM124A, MESP2, FAM177B, OTUD3
Column: 41392_2023_1511_MOESM2_ESM.xlsx-E6b_Regulatory_unit_top_genes-Unnamed_1939
Caption: to various clusters using well-established sets of marker genes (Fig. 3c and Supplementary Data **1**)  Supplementary Data 1

Genes (38): ZNF239, FKBP7, HMCN1, ZNF711, CHST12, DPT, CALCRL, ZACN, L3MBTL2, SNORC, SIAH3, COL13A1, SYT12, GNLY, GSTT1, ERRFI1, VPS33B, HSDL1, PCDH11X, ZFP82, DCP1B, TRAPPC12, SERP2, THAP1, BCL11B, GUCY2F, HTRA3, ZNF599, KRT17, POU6F1, MTNAP1, TNNC2, PTPRB, SMC2, RUMY4, ZG16B, ALKBH2, RASGRP3
Column: 41392_2023_1511_MOESM2_ESM.xlsx-E6b_Regulatory_unit_top_genes-Unnamed_1940
Caption: to various clusters using well-established sets of marker genes (Fig. 3c and Supplementary Data **1**)  Supplementary Data 1

Genes (35): KATNAL1, GZF1, RAMP1, LMAN2L, PDSS2, ALKAL1, PRTFDC1, TNFRSF11B, MKX, TLR6, BIRC7, TET1, APOD, OGN, MSRB3, SHISAL2A, PRSS22, SIRT4, FIP1L1, CDK7, SLC22A17, ABCA8, CCDC18, FERMT1, PEX1, C1QTNF1, ITGA8, ST3GAL3, CRYAB, PYGO1, C12orf60, CIMIP2C, GLRA3, EEPD1, IGSF23
Column: 41392_2023_1511_MOESM2_ESM.xlsx-E6b_Regulatory_unit_top_genes-Unnamed_1941
Caption: to various clusters using well-established sets of marker genes (Fig. 3c and Supplementary Data **1**)  Supplementary Data 1

Genes (34): RAB33B, ARSB, SYK, BICC1, ZNF775, HNRNPA1L2, CDK5RAP1, FZD3, TRIM73, MTA3, ZNF331, MMEL1, C19orf47, ISG20, BDKRB1, SPATA2, ARID5A, FAAP100, RNF150, ANKRD44, GRWD1, PDE8A, EARS2, POFUT4, CTNS, FOXK2, SPATC1, POFUT2, TMUB1, ZNF200, SYNPO2, CREG1, RNASEK, PITPNC1
Column: 41392_2023_1511_MOESM2_ESM.xlsx-E6b_Regulatory_unit_top_genes-Unnamed_1942
Caption: to various clusters using well-established sets of marker genes (Fig. 3c and Supplementary Data **1**)  Supplementary Data 1

Genes (32): PATL2, PLEKHN1, ATF7IP, KLHDC8A, BRCC3, GRHL3, CNBD2, ATP7A, PHF11, POLE2, HMGA1, DCPH1, CHCHD4, TRNP1, UBE2I, SPNS3, CARM1, CHKB, TVP23B, ESRP1, RANBP6, KLHDC4, LLGL1, LRRC8D, HES2, LCT, THUMPD2, ZNF550, DENR, RAB38, PPP2R5A, EME2
Column: 41392_2023_1511_MOESM2_ESM.xlsx-E6b_Regulatory_unit_top_genes-Unnamed_1943
Caption: to various clusters using well-established sets of marker genes (Fig. 3c and Supplementary Data **1**)  Supplementary Data 1

Genes (44): NUDCD3, GRIPAP1, PLCD4, L2HGDH, PTPN21, RRM2B, PACS1, ZNF345, ZNF596, SMG1, RGS18, ZNRF3, PRSS22, SLC9A1, FOXM1, SMAD5, ZKSCAN2, RARG, GCFC2, FCHSD1, MEN1, LBX2, MYO15A, SLC26A6, FOLR3, NPAS1, MYL11, ZNF616, PDGFRB, PRRC2B, TIGD5, ANKS1A, RERE, MSX1, UGT8, MAPK8IP3, ZSWIM5, TENT4A, ZNF134, ZSCAN29, NR1D2, SLC66A1, TADA1, PER1
Column: 41392_2023_1511_MOESM2_ESM.xlsx-E6b_Regulatory_unit_top_genes-Unnamed_1944
Caption: to various clusters using well-established sets of marker genes (Fig. 3c and Supplementary Data **1**)  Supplementary Data 1

Genes (44): FMNL3, UTY, STX18, CENPO, GTF2E2, GDPD3, SLC16A14, KIAA0040, PIKFYVE, GPR143, MFHAS1, FBXO6, CLDN23, DCUN1D5, IMPDH1, GLCE, ITGB6, UTP11, REM1, NUDT10, KDM2B, TM6SF1, PES1, CHRNB1, ASMT, ACSL6, TMEM39B, HCN2, AKR1B1, AFG2A, XCL1, EDN1, FBXO8, IFRD1, WDR12, MTG1, CD96, RANGRF, TGM1, DHX33, AGPAT4, EED, YJEFN3, ZNF853
Column: 41392_2023_1511_MOESM2_ESM.xlsx-E6b_Regulatory_unit_top_genes-Unnamed_1945
Caption: to various clusters using well-established sets of marker genes (Fig. 3c and Supplementary Data **1**)  Supplementary Data 1

Genes (43): PARPBP, CEBPE, TMIGD2, HMGB2, IL32, ACHE, ZNF558, ABCC10, SHCBP1, EOLA2, ENTR1, XCL1, CREB3L3, SPTBN4, LDLRAD4, ICAM3, FYN, CDKN3, MSC, RAC2, CLEC2D, CD3G, IL26, THAP2, CD3E, SLA2, TRANK1, PIKFYVE, PPP1R18, RAB33A, CD3D, PRC1, CLCF1, SNUPN, ZNF75D, TMEM71, ARHGAP15, TRAT1, ARHGAP9, KIF15, GOLGA6L9, TACC3, LTB
Column: 41392_2023_1511_MOESM2_ESM.xlsx-E6b_Regulatory_unit_top_genes-Unnamed_1946
Caption: to various clusters using well-established sets of marker genes (Fig. 3c and Supplementary Data **1**)  Supplementary Data 1

Genes (42): TRIM65, POLA1, CHMP6, FAN1, SHPRH, SLC39A6, UGT1A6, ZNF407, PADI4, ZKSCAN7, LANCL3, LRRN4CL, TMLHE, CTSV, PPP1R1A, ACSS3, ADARB1, ADAMTSL5, TPRG1, HLA-DOA, CDIP1, CYP26A1, IL1RAP, DONSON, KRTAP5-10, ARHGEF39, ATG7, ACADSB, SFXN4, LRRC47, KLHL5, TARS3, SLC25A27, RAD17, REXO4, CEACAM1, EVC2, SGO1, PDIK1L, ITGB3BP, ZNF439, ZNF248
Column: 41392_2023_1511_MOESM2_ESM.xlsx-E6b_Regulatory_unit_top_genes-Unnamed_1947
Caption: to various clusters using well-established sets of marker genes (Fig. 3c and Supplementary Data **1**)  Supplementary Data 1

Genes (43): CENATAC, RIGI, DCAF17, RUNDC1, ZNF555, ZFAT, DHX34, FAM76B, PITPNB, TMEM52B, SEC24B, TTLL4, CYP4F11, POU5F1B, HEY2, CDKN2A, A1BG, KCTD7, ABCC2, CHSY1, TXNRD3, FAM76A, BOC, CHST3, ZNF214, EPC2, H2BC11, PPARGC1B, INCA1, CDK13, OSBPL5, CAPN14, SGCB, ADGRG6, POMT2, IZUMO1, FOXJ3, STAB1, ABHD12B, TBC1D5, GUCA2B, ZNF568, SLX4
Column: 41392_2023_1511_MOESM2_ESM.xlsx-E6b_Regulatory_unit_top_genes-Unnamed_1948
Caption: to various clusters using well-established sets of marker genes (Fig. 3c and Supplementary Data **1**)  Supplementary Data 1

Genes (28): BLOC1S3, LRRC32, ATP8B2, IL16, FAM13C, SFMBT2, IRS1, CLDN15, PDE3A, KRT1, ANXA1, TIGIT, FEN1, CISH, IL19, LCK, TPSAB1, RNF31, CD96, KCNB1, PDK4, KLF11, SEC14L3, GJB7, ZNF804A, POC1A, FANCD2, GAL3ST4
Column: 41392_2023_1511_MOESM2_ESM.xlsx-E6b_Regulatory_unit_top_genes-Unnamed_1949
Caption: to various clusters using well-established sets of marker genes (Fig. 3c and Supplementary Data **1**)  Supplementary Data 1

Genes (34): UFSP1, RHOV, GSTM3, GLE1, VSTM4, IRX2, NR1I3, SLC43A1, CXorf58, GSC, CPXM2, XRCC4, LIF, SHBG, CTTNBP2, MMEL1, NKX3-1, PMCH, RNASE4, PARD3B, CNTN5, MAST1, PPP1R16B, PLEKHM3, ADCK5, CPSF2, BICRA, PRRX2, HOXB3, ZSCAN5A, EXOSC9, SOCS3, TRIM31, SLA2
Column: 41392_2023_1511_MOESM2_ESM.xlsx-E6b_Regulatory_unit_top_genes-Unnamed_1950
Caption: to various clusters using well-established sets of marker genes (Fig. 3c and Supplementary Data **1**)  Supplementary Data 1

Genes (37): C1QTNF7, ANKRD18A, EBI3, TRAT1, LMNTD1, GRK3, RFTN1, AMHR2, CCDC33, PLAC9, LAMB1, ICAM4, SPOCK3, RAC2, SLC16A5, CMTM3, RGS5, H2AC20, CD247, TMEM260, ZFAT, AKR1B1, TMIGD2, ADGRD1, RHEX, WDR86, SLC22A16, EZH2, TMEM100, TMEM171, SCN3A, SPATA24, CLEC2D, TRAM2, ZNF75D, FOXA3, USP10
Column: 41392_2023_1511_MOESM2_ESM.xlsx-E6b_Regulatory_unit_top_genes-Unnamed_1951
Caption: to various clusters using well-established sets of marker genes (Fig. 3c and Supplementary Data **1**)  Supplementary Data 1

Genes (40): FN3KRP, SLC2A9, ANKK1, SPMIP3, ADAM12, DMGDH, EFCAB7, HMGB3, OLFM2, GLIPR1L2, ARMH4, CTXN1, CBX4, ZIM3, ZNF503, PRKX, COXFA4L2, RAC3, TMEM132A, PIP5K1B, SEC24A, CACNG6, DNAJC14, CIDEB, CAPNS2, MIB2, GJA4, CBR1, TBC1D25, CLCN2, ULK1, C10orf53, PMCH, TRIM55, KATNB1, CHRNA10, FXYD2, ASXL2, GATA6, CNGA4
Column: 41392_2023_1511_MOESM2_ESM.xlsx-E6b_Regulatory_unit_top_genes-Unnamed_1952
Caption: to various clusters using well-established sets of marker genes (Fig. 3c and Supplementary Data **1**)  Supplementary Data 1

Genes (41): ANKRD50, DDX39B, ZNF296, NOP14, IL6R, PDGFD, RIC8A, RRP1, CCDC25, NEK6, CARD6, DGCR6, PTGDR, DEGS2, ZNF251, NMUR1, KIF16B, ZNF205, PELO, P2RY2, ACVR2B, DNAJC2, HPGD, G0S2, WBP4, ADH1A, PPIG, COL9A3, ETS2, LAT2, HACL1, PBDC1, RGS1, KLHL32, MMP10, CSF3R, TIGD1, PRICKLE1, PDRG1, SUGT1, PRRT2
Column: 41392_2023_1511_MOESM2_ESM.xlsx-E6b_Regulatory_unit_top_genes-Unnamed_1953
Caption: to various clusters using well-established sets of marker genes (Fig. 3c and Supplementary Data **1**)  Supplementary Data 1

Genes (35): LAYN, NCKIPSD, GDF10, NFIB, FAM180B, CLDN11, IL19, FOXP1, SAMD11, HSD17B13, INO80B, AARD, ANO10, ZNF736, C19orf38, ZNF57, SPON2, SACK1A, MISO1, TNNC2, CPA3, CYB561A3, RHEX, CTNNB1, MCC, SFXN3, MYOC, PTH2R, CRELD1, FUBP1, PRSS1, LYZ, SARNP, ZNF462, YJU2
Column: 41392_2023_1511_MOESM2_ESM.xlsx-E6b_Regulatory_unit_top_genes-Unnamed_1954
Caption: to various clusters using well-established sets of marker genes (Fig. 3c and Supplementary Data **1**)  Supplementary Data 1

Genes (41): DDIAS, NOTCH3, HAUS8, SCN7A, ITGA7, ORC6, TMEM161A, PRIMPOL, UNC50, ASAH2B, KBTBD4, ZNF676, L3MBTL1, CXCL3, MTX3, ASB2, ATAD5, POMGNT2, SOAT2, MSX1, MPP4, CXCL5, PHTF1, HEYL, IL1R2, TMOD1, COX4I2, RGS17, PTP4A3, GUCY1A1, PGF, RWDD2B, PHLPP2, NRM, TBL3, NR2F1, COXFA4L3, HACD1, AZU1, SLC28A2, SLC9A4
Column: 41392_2023_1511_MOESM2_ESM.xlsx-E6b_Regulatory_unit_top_genes-Unnamed_1955
Caption: to various clusters using well-established sets of marker genes (Fig. 3c and Supplementary Data **1**)  Supplementary Data 1

Genes (30): RBM43, ING1, MEX3A, ANKK1, FAM181A, SIGLEC11, H2AC18, LRRC8B, PGBDF, TIPIN, SLC22A16, ZNF396, ABHD6, ANKRD18A, L3HYPDH, WDFY2, ZNF554, FIBIN, WNT9A, NACA2, TNNC2, DLGAP1, ARSL, NDNF, GLB1L2, TMEM270, SNCAIP, PLAT, WDR55, TYR
Column: 41392_2023_1511_MOESM2_ESM.xlsx-E6b_Regulatory_unit_top_genes-Unnamed_1956
Caption: to various clusters using well-established sets of marker genes (Fig. 3c and Supplementary Data **1**)  Supplementary Data 1

Genes (45): SLC24A1, VHL, CTDSPL2, NAALADL2, GALNT18, SLC51A, MFNG, PIGV, BAMBI, SPG11, TASP1, ABITRAM, STK31, SFRP4, ADCK1, FAXC, CDADC1, ISG15, PDK4, LEMD1, ZNF689, ZNF114, CD200R1, NEXMIF, HYI, ZNF880, ANKRD44, CNGA1, UFSP2, SARM1, PDE1C, ANO6, HIC2, THAP10, CCDC71L, PSPN, TRIM58, TBC1D4, PCOLCE, RNF11, GXYLT2, HLA-DQB2, SDCCAG8, TGM1, PPP1R10
Column: 41392_2023_1511_MOESM2_ESM.xlsx-E6b_Regulatory_unit_top_genes-Unnamed_1957
Caption: to various clusters using well-established sets of marker genes (Fig. 3c and Supplementary Data **1**)  Supplementary Data 1

Genes (38): ZNF479, RNF123, RDH8, SPP1, STARD6, DRC4, IGF1, ADAMTS6, PGF, RNASEL, KLRC2, CCDC28A, PPP2R2B, PALMD, TAMALIN, EXOC2, TYW1, ROBO1, NXN, SPOUT1, PLK3, ARMC2, RADX, OXTR, HHAT, TSPOAP1, ZNF683, PRSS35, ELFN1, USP21, SORCS2, AGAP2, POC5, L3MBTL1, SYTL3, CD101, KAT6A, SLC9C2
Column: 41392_2023_1511_MOESM2_ESM.xlsx-E6b_Regulatory_unit_top_genes-Unnamed_1958
Caption: to various clusters using well-established sets of marker genes (Fig. 3c and Supplementary Data **1**)  Supplementary Data 1

Genes (37): NOTUM, ZNF479, ZNF213, IL12A, PCDHB16, RGS12, DDIT4L, SERPINA6, HRC, MUC12, SPOCK1, PRSS1, SLC22A16, TDRD7, FAM24B, COL4A2, FSCN1, TNF, ESPN, PPP2R5D, RAB3IL1, PCP4L1, HGD, JAM3, LAMC2, AOC3, MXRA8, S1PR1, ANKRD13C, MORN4, DDX10, VASH1, WIZ, PLA2G2A, DLC1, IGSF3, FAM131C
Column: 41392_2023_1511_MOESM2_ESM.xlsx-E6b_Regulatory_unit_top_genes-Unnamed_1959
Caption: to various clusters using well-established sets of marker genes (Fig. 3c and Supplementary Data **1**)  Supplementary Data 1

Genes (32): EDNRA, C22orf23, SPATA13, FAM177B, EEF1AKMT3, PRICKLE1, MIXL1, CCNA1, C8orf44-SGK3, ZNF526, ACTR6, FEZ1, BIRC7, ANKRD53, RIT1, ZNF233, IL3RA, PJVK, ZNF432, CDKL4, CCNH, PRKCQ, TMCO5A, SCNN1G, GLS2, GPN3, POC1A, OSM, MMRN2, CLDN23, SYCP2, HHATL
Column: 41392_2023_1511_MOESM2_ESM.xlsx-E6b_Regulatory_unit_top_genes-Unnamed_1960
Caption: to various clusters using well-established sets of marker genes (Fig. 3c and Supplementary Data **1**)  Supplementary Data 1

Genes (37): SENP1, GJA4, NABP1, PRAME, ZNF839, ELP3, ZNF841, TMEM187, MOB3A, H4C8, QSOX2, SLC67A2, NANOG, E2F5, CATSPERB, ZNF574, IPMK, TINF2, ZNF236, SNIP1, HRC, PGF, ITGA7, ZNF335, PIGQ, KLHL29, CYP1B1, LURAP1, RAPGEF4, TMX4, WDR75, CDCA8, DAZL, ASB13, ZNF607, PCDHB14, PHRF1
Column: 41392_2023_1511_MOESM2_ESM.xlsx-E6b_Regulatory_unit_top_genes-Unnamed_1961
Caption: to various clusters using well-established sets of marker genes (Fig. 3c and Supplementary Data **1**)  Supplementary Data 1

Genes (44): KLF15, KCNA7, BMP1, RLIG1, CLCF1, ATG4D, AMY2B, POLR1A, PRMT2IP, ZFYVE1, JMJD8, RHBDF1, CCNE2, NDST2, CALCOCO1, LPAR5, MSANTD3, AMPD2, GON4L, GOLGB1, MTAP, C1orf174, ZNF205, ZNF519, MAPKAPK2, TATDN2, TDRD12, KSR1, ARHGEF5, SAMTOR, BEND3, MARS2, DYNC1I2, SLC35D4, NTRK2, PARP6, GANC, CYFIP2, FABP9, TLL1, HNRNPA1L2, OSGIN1, TVP23C, ARHGEF35
Column: 41392_2023_1511_MOESM2_ESM.xlsx-E6b_Regulatory_unit_top_genes-Unnamed_1962
Caption: to various clusters using well-established sets of marker genes (Fig. 3c and Supplementary Data **1**)  Supplementary Data 1

Genes (42): KPNA7, SACK1A, CDON, ELP4, NABP2, ARAF, STYK1, RPTOR, SYDE1, ZNF92, EML6, MED27, TMSB15B, HAMP, UGGT2, PDGFD, CAPRIN2, MRAP2, MMP23B, ZNRF2, VWCE, AFG2A, WNT5A, DENND4A, ADH1B, ZNF674, ERCC6L, KIAA0586, KLRF1, DNM3, LTN1, MYOC, USP48, NRG2, MMP19, LY9, ITGBL1, CARD10, ZSCAN9, JDP2, ASAP3, CYB561D2
Column: 41392_2023_1511_MOESM2_ESM.xlsx-E6b_Regulatory_unit_top_genes-Unnamed_1963
Caption: to various clusters using well-established sets of marker genes (Fig. 3c and Supplementary Data **1**)  Supplementary Data 1

Genes (42): TBX6, VWA2, LYSMD3, SLC26A6, DIPK2A, MESP2, SLC10A7, B3GNT9, ZFP64, CAPN13, HES2, RNF24, TRIM11, HS6ST2, VAMP7, CPXM1, DDX10, BANP, ELF4, ALDH1L1, CLEC2D, KDM4A, FKBP14, C17orf107, ZNF831, KLK13, KCNJ14, AGRP, ANXA9, POMGNT2, SLC36A1, SPDYE3, GYG2, LEMD2, SAMD1, IDH3A, LTB, TSSK6, NOS1AP, THEM4, IL27RA, ZFHX4
Column: 41392_2023_1511_MOESM2_ESM.xlsx-E6b_Regulatory_unit_top_genes-Unnamed_1964
Caption: to various clusters using well-established sets of marker genes (Fig. 3c and Supplementary Data **1**)  Supplementary Data 1

Genes (41): CBLN3, CORO6, EBF1, HMGCS2, GABRA4, ZNF90, BET1L, MUC2, TMEM100, NBEAL1, SOX5, H2AC17, PPP1R1A, KCNJ1, GIGYF1, CRYM, PDZRN3, GPA33, THSD4, COL4A5, ZNF320, HOMER3, TRHDE, H1-4, TEK, ZNF521, MIIP, PTPRB, LAMA4, ZNF883, MYPOP, NME1-NME2, PDGFA, SERPINB13, F8, ERG, NKX6-1, SIGLEC9, TMEM86A, PKD1L1, CLNK
Column: 41392_2023_1511_MOESM2_ESM.xlsx-E6b_Regulatory_unit_top_genes-Unnamed_1965
Caption: to various clusters using well-established sets of marker genes (Fig. 3c and Supplementary Data **1**)  Supplementary Data 1

Genes (37): PMEPA1, C6orf141, ZNF831, CD300C, C1orf54, FAH, CCK, IFTAP, POLH, WNT2B, IRF8, MORC4, IL1RN, SDS, SOX17, P2RY10, CCDC3, C4orf50, KCNB1, ASTN2, ADA, TBC1D23, FPR3, LAG3, COL8A2, TRIM35, SOCS1, SPDYE4, LILRA4, PPP1R18, CAPN11, HNF1A, PARD3B, FAM124A, TGFB1I1, CASP5, PTTG2
Column: 41392_2023_1511_MOESM2_ESM.xlsx-E6b_Regulatory_unit_top_genes-Unnamed_1966
Caption: to various clusters using well-established sets of marker genes (Fig. 3c and Supplementary Data **1**)  Supplementary Data 1

Genes (43): SMTN, CD69, B3GAT1, TSPYL2, TMLHE, CLDN15, CSE1L, TNIP3, MYO18B, TCF7, JAK3, XRRA1, CKAP5, MYOM2, SLC26A2, ZNF202, KLC3, PFKFB3, STARD9, CERS5, ARMH2, RASA4, CD274, PANK4, RASSF4, MATN2, SMOC2, SOD3, CNRIP1, PHF21A, ACSL6, UBQLN4, LMO3, DES, CDC25B, CADM4, MYL9, BCHE, TAF4, URB1, FAM241A, ROR2, NCF1
Column: 41392_2023_1511_MOESM2_ESM.xlsx-E6b_Regulatory_unit_top_genes-Unnamed_1967
Caption: to various clusters using well-established sets of marker genes (Fig. 3c and Supplementary Data **1**)  Supplementary Data 1

Genes (43): ZNF683, BTN2A2, VNN1, NUDT7, OVOL3, EDN3, HLA-G, OPLAH, RRAGB, PTPN4, TYR, TTPA, WDHD1, CHAD, COL16A1, RNF215, TRIM62, MAN2A2, MMP23B, H1-1, SLC2A9, MOB3C, SPIB, FGF12, PTRH2, NGFR, ZNF383, SH3RF2, TREX1, HVCN1, LYAR, DPYS, CALML5, NIPA1, TBC1D17, PDGFRB, MXD3, FAXC, RECK, GRAMD1C, ACSL6, SPANXN3, THNSL1
Column: 41392_2023_1511_MOESM2_ESM.xlsx-E6b_Regulatory_unit_top_genes-Unnamed_1968
Caption: to various clusters using well-established sets of marker genes (Fig. 3c and Supplementary Data **1**)  Supplementary Data 1

Genes (40): TCN2, MUC12, PGAM2, VSIG10L, CASP1, SEMA4D, TRHDE, CIMIP2C, RTKN2, CTDSPL2, TMEM119, KL, EXOC5, TUT1, LGALS9B, DNAJC6, RDH16, FIG4, RNF2, CCR5, MOSPD2, PLOD2, ITPR2, SUSD5, CEACAM21, G0S2, COL13A1, ST3GAL2, NAT14, USP40, ZBTB6, PAMR1, ABCG1, E2F8, HLA-DOA, GPBAR1, LZIC, CELA2A, PREX1, EFCC1
Column: 41392_2023_1511_MOESM2_ESM.xlsx-E6b_Regulatory_unit_top_genes-Unnamed_1969
Caption: to various clusters using well-established sets of marker genes (Fig. 3c and Supplementary Data **1**)  Supplementary Data 1

Genes (42): PDCD1, SLC22A16, ARMH4, CD2, GCM2, FHOD3, CPEB1, SLC7A6, MAPK8IP1, CDC14A, SLC7A4, TAF9B, GPIHBP1, COXFA4L2, CCDC61, INPP5D, FAM167B, CXCR3, CDKL2, GIMAP8, APBB1, ZNF135, IL4I1, MKX, CLSTN2, GJA4, MATN2, AP3M2, C6orf141, IKZF3, NPM2, EHD3, SLC38A11, CCDC8, CACNG6, SAXO4, TGFBR3, CD79B, ANGPT2, CCND2, ZFHX2, MYH10
Column: 41392_2023_1511_MOESM2_ESM.xlsx-E6b_Regulatory_unit_top_genes-Unnamed_1970
Caption: to various clusters using well-established sets of marker genes (Fig. 3c and Supplementary Data **1**)  Supplementary Data 1

Genes (41): NAT9, ZNF808, TBC1D32, WDR27, FAM234B, SLC25A30, PIGV, NYAP2, DOCK5, SOX2, PALM, C21orf91, MTMR7, GCLC, SULT1E1, EIF4E3, ZWILCH, IL15, KMT2C, MUC5B, SPR, FOXG1, LAYN, SERHL2, WFDC3, HEPH, GLCCI1, CPEB2, ZNF324, RCOR3, ZNF510, RBM12B, SHF, OGN, GXYLT2, C2CD4A, SNIP1, PI16, HSD17B3, ADM5, GIT2
Column: 41392_2023_1511_MOESM2_ESM.xlsx-E6b_Regulatory_unit_top_genes-Unnamed_1971
Caption: to various clusters using well-established sets of marker genes (Fig. 3c and Supplementary Data **1**)  Supplementary Data 1

Genes (45): SLC38A9, IMMP2L, DMXL1, ZBED6, PAGE5, CXCL1, TSPAN2, CALCRL, PTPRB, MS4A14, ARHGAP25, ASAP3, DLAT, SLC2A3, ENTPD4, RGMB, LCOR, MON1A, PDE7A, TOX3, KHSRP, PLPP7, RMDN2, TNFRSF11B, TCF7L1, PLXND1, WDR36, UBR2, METTL16, TIMM29, TOP6BL, SLC8B1, TRPC4AP, TFPI2, SWT1, JAKMIP2, GARIN1A, OR56B1, CREB1, HNRNPLL, RBPJ, AKT2, ITPR2, OPA1, GK5
Column: 41392_2023_1511_MOESM2_ESM.xlsx-E6b_Regulatory_unit_top_genes-Unnamed_1972
Caption: to various clusters using well-established sets of marker genes (Fig. 3c and Supplementary Data **1**)  Supplementary Data 1

Genes (42): FHOD1, CLYBL, CDH13, SLC6A15, ACSF3, FAM177B, METTL6, GATC, CUL9, CYP2W1, AGAP6, MKRN2, TUBB, PHYHIP, SEMA4G, TRIM9, CAPN6, RNF175, SPOCK2, SULT1A3, ZKSCAN4, FOXP2, ZNF92, CBFA2T3, ZNF626, SFMBT2, PRKAB2, GABPB1, THAP8, MGAM, KRT15, CAMK1, KCNJ1, KATNA1, ANKRD2, NTF4, TAF9B, TBCEL, PSAT1, IAPP, CSNK2A1, AACS
Column: 41392_2023_1511_MOESM2_ESM.xlsx-E6b_Regulatory_unit_top_genes-Unnamed_1973
Caption: to various clusters using well-established sets of marker genes (Fig. 3c and Supplementary Data **1**)  Supplementary Data 1

Genes (41): ADRA2A, NPAT, USP51, CLSPN, GLRA3, PAX6, TBC1D31, COL1A1, CRISP2, CTSL, ZNF799, RNF4, KIFBP, ZNF785, LRRC20, STYX, NAA40, NFXL1, PPP1R16A, MMP10, RCN3, CD244, VCAM1, NEXN, GABPA, IFI30, MPPED1, DPF1, MAGOHB, MS4A14, FGFBP2, DLGAP5, TNIK, RIMS1, ATF2, CD72, LAMA2, ARHGAP11A, LEPR, FBLN1, KRT86
Column: 41392_2023_1511_MOESM2_ESM.xlsx-E6b_Regulatory_unit_top_genes-Unnamed_1974
Caption: to various clusters using well-established sets of marker genes (Fig. 3c and Supplementary Data **1**)  Supplementary Data 1

Genes (36): CNIH2, HNRNPA1L2, TRRAP, AGTPBP1, LGALS9B, KNTC1, DNER, VSTM4, KIFAP3, C2orf76, PLG, RBM24, COX19, FNDC3A, TRAPPC9, ASIC1, SLC26A4, GIPR, DSCC1, RYR3, LIF, RPH3AL, ZBTB37, TSPYL4, CLASP1, SEC14L2, C19orf44, DNAL1, ARAP1, UCHL1, COQ8B, DIO1, CACNG8, STK3, HSPA6, CDKL1
Column: 41392_2023_1511_MOESM2_ESM.xlsx-E6b_Regulatory_unit_top_genes-Unnamed_1975
Caption: to various clusters using well-established sets of marker genes (Fig. 3c and Supplementary Data **1**)  Supplementary Data 1

Genes (40): GPAT2, SLC4A7, FAM107A, VAV3, ETFBKMT, AP1AR, TMEM86B, TRMT10C, TPST1, TOP3A, ZNF646, HOXB2, PARP16, KCNJ14, CA8, CHPF2, EGR3, SLA2, EXOC2, IRAK2, GKAP1, GNB1L, LRRC47, FXR1, SYMPK, ZNF90, WDR72, BLTP1, PEAK1, FAM114A2, CHST2, PPP2R3A, ZNF14, DDX39B, DOCK1, CXCL10, ZHX1, UVRAG, GDPD5, ELOVL7
Column: 41392_2023_1511_MOESM2_ESM.xlsx-E6b_Regulatory_unit_top_genes-Unnamed_1976
Caption: to various clusters using well-established sets of marker genes (Fig. 3c and Supplementary Data **1**)  Supplementary Data 1

Genes (34): TNK1, FAM8A1, MEGF8, CACNB1, CEP192, ABTB1, PFKFB4, MFAP3L, ZNF319, BDKRB1, SLC6A8, NHLRC1, NMB, LPAR2, CLK2, SPINK9, CD207, NSUN4, SULF2, KIR2DL3, RNFT2, CDK8, KCNE3, ZNF681, NEK3, DERL3, PRRT2, ZNF333, GRAMD2A, DIPK1B, RNF223, MMP13, PIM2, EDN1
Column: 41392_2023_1511_MOESM2_ESM.xlsx-E6b_Regulatory_unit_top_genes-Unnamed_1977
Caption: to various clusters using well-established sets of marker genes (Fig. 3c and Supplementary Data **1**)  Supplementary Data 1

Genes (44): TCIM, TTC23L, PLTP, EIF3C, C14orf93, ENO2, GSN, HES1, F13A1, HTN1, COQ6, CHADL, ZAR1L, SERHL2, RASD1, POMT2, KISS1, ELP2, COL7A1, GRM7, TCP11L2, THADA, ACAT1, TFB2M, WDHD1, CDH2, KCNJ2, ZFR2, UNG, PIGU, H2AC17, OBSCN, GMPR, TAB1, MDP1, HCAR3, PHKA1, UBR3, ENO4, TKFC, ANKRD6, DUSP1, LAG3, PRKAB2
Column: 41392_2023_1511_MOESM2_ESM.xlsx-E6b_Regulatory_unit_top_genes-Unnamed_1978
Caption: to various clusters using well-established sets of marker genes (Fig. 3c and Supplementary Data **1**)  Supplementary Data 1

Genes (37): KMT5C, COLGALT2, ECPAS, SAMD12, SPRYD4, LIMK1, RNF224, TXNDC16, HCFC1, FAR2, ITPKB, XK, BCAR3, FKBP1C, PHLDB3, ZBTB14, ZNF777, COL5A1, CHST1, KRT17, FZD7, PRSS36, SRSF4, FARP2, BTBD2, FAT1, ADCY9, FBXL18, UMODL1, HERC4, KLHL27, YEATS2, GLI2, CAPN3, CEP68, PTPN4, DUS3L
Column: 41392_2023_1511_MOESM2_ESM.xlsx-E6b_Regulatory_unit_top_genes-Unnamed_1979
Caption: to various clusters using well-established sets of marker genes (Fig. 3c and Supplementary Data **1**)  Supplementary Data 1

Genes (41): RBPMS2, UBOX5, CXCL5, WNT2B, TARS3, AMOTL1, OSR2, THBS2, LMBR1, ZNF665, EFNB2, ANKRD2, AMZ1, FAM110B, GRID1, TLK1, SLC25A22, CTTNBP2, SLC30A4, LBH, MFAP2, AADAC, ANKMY2, EIF3CL, MTA2, GBP5, C1QTNF1, HIGD1B, RGS5, SULF1, FRS3, RSPO1, COXFA4L2, PCDHB14, SPRING1, ROR2, BRPF1, B3GALT2, NDNF, SERTAD1, SIM1
Column: 41392_2023_1511_MOESM2_ESM.xlsx-E6b_Regulatory_unit_top_genes-Unnamed_1980
Caption: to various clusters using well-established sets of marker genes (Fig. 3c and Supplementary Data **1**)  Supplementary Data 1

Genes (41): MBTPS2, SETDB1, UTP4, ANKAR, SULT1A1, RGS5, SHH, ZNF675, SPSB1, ADGRF4, GPHN, PYGO2, CYP26A1, LMBR1, HCLS1, LRRC49, HTR7, GNB3, FLRT3, CARD11, GINS1, TMEM182, HAUS4, WDR12, S1PR5, EXOSC2, ATF1, ABCF2, ADCK1, ZC3H7A, AVIL, EFHD1, BICD1, SPTSSB, BRAP, ITGA7, MCOLN2, WDR3, TIMM50, PROCR, GALNT9
Column: 41392_2023_1511_MOESM2_ESM.xlsx-E6b_Regulatory_unit_top_genes-Unnamed_1981
Caption: to various clusters using well-established sets of marker genes (Fig. 3c and Supplementary Data **1**)  Supplementary Data 1

Genes (43): ADGRE1, LCOR, ERMN, PLIN1, SOX9, TAF5L, NMNAT1, H1-4, BDKRB2, APOD, PRR16, GSN, SPP1, IL27RA, ZNF699, SPOCK1, ALG9, PLCXD3, CLEC2B, SCML1, EBF1, TMPRSS5, DUSP8, SPATA2, SMC2, COL8A2, RAB17, CCDC3, NKRF, GAS2L3, C1orf54, RAB3GAP1, CAPN11, ABCB1, ICAM4, NLE1, KLF2, GALNT18, CLIC5, SNX31, FGFBP2, COLGALT2, TEX2
Column: 41392_2023_1511_MOESM2_ESM.xlsx-E6b_Regulatory_unit_top_genes-Unnamed_1982
Caption: to various clusters using well-established sets of marker genes (Fig. 3c and Supplementary Data **1**)  Supplementary Data 1

Genes (49): ELFN1, HPF1, USP37, TMEM106C, DNMT1, FARSB, DCAF13, AUNIP, RAMP1, NAE1, IRAG2, SAAL1, RECQL4, CENPH, XRCC6, BOLA1, MSTO1, NOP58, CMSS1, KRT4, WDR3, KNTC1, PTGS1, ZGRF1, INKA1, ZNF512, PSMD2, JAG1, COPS3, SERPINB1, FNDC10, TMEM117, TGDS, NUP188, EARS2, LGMN, CSE1L, TRAPPC4, SAMD15, BACC1, NUCLEOLIN, LRRC75A, BRIX1, MCM5, CALCA, HSPA5, EPRS1, CKMT1B, IRAG1
Column: 41392_2023_1511_MOESM2_ESM.xlsx-E6b_Regulatory_unit_top_genes-Unnamed_1983
Caption: to various clusters using well-established sets of marker genes (Fig. 3c and Supplementary Data **1**)  Supplementary Data 1

Genes (48): PPP2R5D, TAF6L, CYP26A1, CITED4, WDR46, AMDHD2, CES1, LILRA3, SLC71A1, EMP3, HLA-DRB5, SLC5A6, PLD3, MANBA, HLA-DRA, LAIR2, SLC12A8, SHQ1, CDKN1A, ZNF563, SH2D2A, RABAC1, ABTB1, PLPBP, TXNRD3, NIPA1, BMX, GLMP, RALA, TTYH3, GRN, SASS6, ZNF253, HAMP, DNHD1, CPPED1, PRPF18, PRB2, APOE, DYSF, ACTL10, SDC1, PI3, TPSD1, CTLA4, IGF2R, MUC5B, P2RY1
Column: 41392_2023_1511_MOESM2_ESM.xlsx-E6b_Regulatory_unit_top_genes-Unnamed_1984
Caption: to various clusters using well-established sets of marker genes (Fig. 3c and Supplementary Data **1**)  Supplementary Data 1

Genes (41): NPAS1, NBPF1, SASS6, ZNF724, DDX11, NBPF3, ISM1, LYAR, ZNF808, ZNF408, PRRX2, RALGAPA1, FLI1, RABEPK, TCF7, CC2D1B, SLAIN1, VCPIP1, USP13, ZDBF2, KAT6A, WARS2, CSNK1G3, MT1E, NCOA7, FCSK, PRP4K, LCOR, ABLIM2, CCDC77, GALNT18, DMPK, POLG2, SBNO1, ACOT1, STX18, FAM221B, PHF3, TCF21, ZNF260, SHISAL2A
Column: 41392_2023_1511_MOESM2_ESM.xlsx-E6b_Regulatory_unit_top_genes-Unnamed_1985
Caption: to various clusters using well-established sets of marker genes (Fig. 3c and Supplementary Data **1**)  Supplementary Data 1

Genes (43): SLC1A1, C1QTNF1, GPR68, DMRTC1, RBP5, C4orf36, ARMCX2, FZD4, ABHD4, LAMA4, COL4A2, ROBO2, SDC3, ACTA1, HYAL2, RBFOX2, FOXO1, SLC44A5, MGAT4B, C6orf47, CAVIN3, SELP, HAPLN3, RNF34, LIFR, F2RL1, FERMT2, CDC42EP2, RAI2, DMRT3, GIPC2, CAPN11, HS6ST2, SRPX, ANXA9, C4orf46, ENTREP3, CD27, GREM2, C1orf54, MED14, SLC6A4, IGFBP7
Column: 41392_2023_1511_MOESM2_ESM.xlsx-E6b_Regulatory_unit_top_genes-Unnamed_1986
Caption: to various clusters using well-established sets of marker genes (Fig. 3c and Supplementary Data **1**)  Supplementary Data 1

Genes (34): TRMT10B, ITK, PTPRS, CAPNS2, LMF1, ZNF792, UXS1, ZNF563, MTA2, MTA3, CACNB4, STYK1, PRPF19, HES1, OLFML2A, SH3BGR, TAS2R43, GEMIN4, MTERF3, GATD3, ING1, AARS1, VWA5A, PHAF1, SOX8, KISS1, ARK2C, TIGIT, TAL1, CYP2A13, CFTR, PRICKLE1, DORIP1, ORAI3
Column: 41392_2023_1511_MOESM2_ESM.xlsx-E6b_Regulatory_unit_top_genes-Unnamed_1987
Caption: to various clusters using well-established sets of marker genes (Fig. 3c and Supplementary Data **1**)  Supplementary Data 1

Genes (32): TIGIT, ZNF862, SAMD9L, MBOAT7, GK5, CDIP1, SLC22A11, CEP192, CCDC120, FAM193A, SLX4IP, CYP4F12, TRAPPC8, MMP10, SORCS1, SEC24B, PABIR3, XKRX, ILKAP, MUCL1, ZNF280C, HTRA2, SLC6A16, KLRD1, SKIDA1, ANO8, SNED1, SPATA24, DMD, FRYL, TSHZ3, PARP14
Column: 41392_2023_1511_MOESM2_ESM.xlsx-E6b_Regulatory_unit_top_genes-Unnamed_1988
Caption: to various clusters using well-established sets of marker genes (Fig. 3c and Supplementary Data **1**)  Supplementary Data 1

Genes (32): ZBTB47, SYNJ2, ZNF304, BMX, DDX20, KLHL22, IL37, CAMTA2, DERL3, TOP3B, MOCS3, IRAK2, SERPINB4, ZNF107, ZNF324B, ZDHHC9, P4HA1, DCUN1D2, APOE, PAN3, KIAA0319, VPS18, HEATR6, GPATCH1, APBB1IP, ELMO3, SRGAP2, CLEC4D, AR, USPL1, POLR3A, SEC14L2
Column: 41392_2023_1511_MOESM2_ESM.xlsx-E6b_Regulatory_unit_top_genes-Unnamed_1989
Caption: to various clusters using well-established sets of marker genes (Fig. 3c and Supplementary Data **1**)  Supplementary Data 1

Genes (37): RFX5, BEND5, HACL1, DOCK6, MED12, PATL2, PNPLA3, ALDH7A1, TTC8, RAD17, HPDL, GAR1, ALDH3A1, PGGT1B, C16orf54, ADHFE1, NOS1AP, ZNF585A, INTS13, CSMD1, DYDC1, SYNDIG1, ZNF629, ZNF572, SFXN3, TTC7A, CCDC51, TBCEL, CAPN11, NAB2, ZNF608, RPS6KA5, RHOBTB1, EAF2, CNTNAP3B, SCAMP5, CDH1
Column: 41392_2023_1511_MOESM2_ESM.xlsx-E6b_Regulatory_unit_top_genes-Unnamed_1990
Caption: to various clusters using well-established sets of marker genes (Fig. 3c and Supplementary Data **1**)  Supplementary Data 1

Paper: PMC10256976 (part 37 of 42)
